Paper: PMC4542313
Gene lists read by software from the paper's tables and supplementary files (Rummagene). Names were converted to human gene symbols, whatever the organism studied; row order is not kept.

Column: main.nxml--Gene
Caption: re-sequencing for hot spot mutations at 15 gene loci recurrently mutated in myeloid malignancies (**Table 1**)  Mutation Hot Spots Interrogated in This StudyDNMT3AJAK2NPM1SRSF2SF3B1IDH1IDH2KRASNRASKITFLT3
Genes (11): DNMT3A FLT3 IDH1 IDH2 JAK2 KIT KRAS NPM1 NRAS SF3B1 SRSF2
